Source: Rummagene, which extracts columns of genes from supplementary tables. Genes are given as human symbols even where the study used another organism, and not in the table's order.

Genes (20): TM9SF3, CAMK1D, CHST13, PIK3AP1, KCNS3, COL25A1, SIGLEC14, SLC4A10, ZNF257, COMMD10, UBE2E2, ERG, CERS6, KIF16B, ALDH2, OPCML, GNA14, MAPKAPK5, FRMD3, OSBPL10
Column: ppat.1006220.s001.docx-2-Gene
Caption: finer description of Cuban ancestry is presented in Supplementary section 1.2 (Figs A-C in **S1 Text**)  Supporting information containing 27 figures and 19 tables.(DOCX)  Click here for additional data file

Genes (43): COL18A1, CHD2, RIC1, P2RX5, HLA-DRB1, TMEM132C, SLC29A1, STMP1, SNRK, STAC, CABP1, PCDH7, NUP205, CPED1, PAK4, NDUFA12, ZFYVE28, KCNAB1, SBK1, C7, NRG2, TBC1D5, DOCK10, FGF1, PDPN, SYN3, CNOT4, SUGP1, PLXND1, GLT1D1, GRB14, GIGYF2, TNS1, TICRR, TCF4, SORCS2, FHIP1A, ABLIM2, HLA-DQA1, JPH3, AJAP1, POLM, RELN
Column: ppat.1006220.s001.docx-3-Gene

Genes (42): TSHZ3, KANK2, WIPF1, TMTC1, MYO16, ADCY2, KCNMB2, MYO5C, USP34, ALPK2, HS3ST5, PCNX2, DAB1, PLCB1, HHIPL2, LRP2, THSD7B, SLC4A10, RPS6KA2, GSK3B, C8orf34, RASGRP3, APBB2, TEP1, PDZD2, CLVS2, ANK2, SBK1, MMP26, NLRC3, AHNAK2, RFTN1, CDH13, SH3RF1, TBC1D5, OLIG2, DNAH9, NPTX1, DYNC1I1, ACYP2, PLEKHM3, CPED1
Column: ppat.1006220.s001.docx-4-Gene

Genes (8): THSD7B, NTRK2, COL5A1, DHRS2, PTPRN2, NCKAP5, EXO1, VIPR2
Column: ppat.1006220.s001.docx-5-Protein_coding_genes

Genes (22): TTC28, BCR, GUCD1, LIF, RFPL2, SGSM1, RSPH14, BPIFC, RNF185, ZNRF3, EWSR1, SYN3, SLC5A4, SEC14L3, DRICH1, CHEK2, SNRPD3, MYO18B, MN1, THOC5, KIAA1671, C22orf42
Column: ppat.1006220.s001.docx-11-Location

Genes (32): DAB2, WWOX, TRAPPC13, CCDC158, IPMK, IFT80, CRP, UBE2D1, SEMA6A, ZFP1, ELSPBP1, FOXP2, RANBP10, FAM168A, ADAMTS17, C10orf90, SCD5, TECRL, ZCCHC14, HTT, LINGO2, MEX3C, PPWD1, SYNM, IL15, PDGFRL, CHL1, PLEKHG1, TMEM132D, WFS1, LRRC28, DLG2
Column: ppat.1006220.s001.docx-12-Genes_at_5kb_around_maximum_value

Genes (27): IL15, SNTB1, PLEKHG1, SLC6A11, LRRC28, CHL1, EFEMP1, TMEM132D, C10orf90, WWOX, SEC23IP, DAB2, CRP, CHSY1, IPMK, MEX3C, COL25A1, PDX1, DLG2, FAM168A, LINGO2, SEMA6A, IFT80, SCD5, FOXP2, TECRL, ADAMTS17
Column: ppat.1006220.s001.docx-12-Genes_in_window

Genes (28): SLC40A1, ZNF417, GNA14, GPC6, ALDH18A1, MYH8, GRIK4, DISP1, SORBS1, VIPR2, ZRANB3, DDX10, OSBPL10, PDE11A, ABCC4, EPG5, SLC6A13, SLC45A4, CNTN5, SLC39A11, KDM2A, AKT3, PAN3, POLD4, USP37, SLC8A1, SLC25A1, MYH1
Column: ppat.1006220.s001.docx-13-Genes_at_5kb_around_maximum_value

Genes (21): GRIK4, SLC8A1, GPC6, PDE11A, C5orf63, CNTN5, DARS1, CXCR4, SORBS1, OSBPL10, VIPR2, SLC40A1, GNA14, DISP1, LMO4, SLC39A11, AKT3, ABCC4, DDX10, LIPC, ZRANB3
Column: ppat.1006220.s001.docx-13-Genes_in_window

Genes (16): APOA1, INSIG1, SREBF2, CD36, SREBF1, INSIG2, MYLIP, OSBPL10, MSR1, LDLR, ABCG4, ABCG1, LCAT, ABCA1, HMGCR, SCAP
Column: ppat.1006220.s001.docx-18-Lipids

Genes (17): SREBF1, UGT1A3, LPL, APOC1, APOC4, RXRA, ABCG4, NCOR1, RXRB, NCOR2, ARG2, APOA5, ABCA1, ABCG1, RXRG, APOC2, APOE
Column: ppat.1006220.s001.docx-18-LXR_RXR

Genes (37): NFKB2, IL1R2, TLR3, REL, IL1R1, IRF3, IL33R, TNFRSF1A, TNFRSF11B, CD14, IL33, IL1RAP, NFKB1, RXRA, IL1RAPL1, NOS2, RXRB, TNFRSF1B, NGFR, IL1B, MMP9, RELA, IL36R, IL1A, RXRG, IL6, TLR4, CCL7, IL1RN, RELB, IL38, IL18, IL1RAPL2, PTGS2, LY96, CCL2, LBP
Column: ppat.1006220.s001.docx-18-NF-kB

Paper: PMC5344536
